Gene lists read by software from the paper's tables and supplementary files (Rummagene). Names were converted to human gene symbols, whatever the organism studied; row order is not kept.

Genes (7): NOTCH2, NCSTN, NOTCH3, NOTCH1, MAML1, APH1A, FBXW7
Column: JEM_20111855.nxml--Genes_mutated
Caption: HNSCC, and skin, highlights the intriguing dual role of a single signaling pathway (see **Table I**)  Dual role of Notch signaling in cancerNOTCH1FBXW7noneNCSTNMAML1APH1ANOTCH2NOTCH3

Paper: PMC3182047
